Paper: PMC11279968
Source: Rummagene, which extracts columns of genes from supplementary tables. Genes are given as human symbols even where the study used another organism, and not in the table's order.

Column: pharmaceutics-16-00882.nxml-Table_2-Target
Genes (10): FOLH1, BSG, CD274, CA9, CD8A, CD19, CD38, EGFR, DLL3, ERBB2
